Paper: PMC9810692
Gene lists read by software from the paper's tables and supplementary files (Rummagene). Names were converted to human gene symbols, whatever the organism studied; row order is not kept.

Column: 41598_2022_Article_26590.nxml--el
Caption: different between groups, were compared. Differences between their mean values were shown in Table **1**  Differences between the mean values of the control group and the mean values of the FASD groupC3C4CzF3F4F7F8FzP4T3T4T5T6
Genes (9): CD4, SLC25A5, SLC10A4, CD1A, F3, F8, F7, C4A, C3
